Paper: PMC11533445
Gene lists read by software from the paper's tables and supplementary files (Rummagene). Names were converted to human gene symbols, whatever the organism studied; row order is not kept.

Column: JCB_202403116.nxml-Table_1-Insert
Genes (6): CD63, LAMP1, LAMP2, LAMTOR4, NPC1, TMEM192
